Gene lists read by software from the paper's tables and supplementary files (Rummagene). Names were converted to human gene symbols, whatever the organism studied; row order is not kept.

Genes (8): CCND1, CCND2, CDK4, CDKN1B, CDKN1C, PCNA, RPL19, TCEAL1
Column: v1.xml-Table_1-Gene

Paper: PMC3649875
